Paper: PMC9775281
Source: Rummagene, which extracts columns of genes from supplementary tables. Genes are given as human symbols even where the study used another organism, and not in the table's order.

Column: Table2.XLSX-SMA_lowvshigh-Gene
Caption: Click here for additional data file
Genes (163): ABCC5 ABCF3 ACAP2 ACTL6A ACTRT3 ADIPOQ ALG3 AP2M1 APOD ATP11B ATP13A3 ATP13A4 ATP13A5 B3GNT5 BCL6 BDH1 CAMK2N2 CCDC39 CCDC50 CECR2 CEP19 CLCN2 CLDN1 CLDN11 CLDN16 CPN2 CRYGS CUL3 DCUN1D1 DGKG DLG1 DNAJC19 DRC9 DVL3 DYNLT2B ECE2 ECT2 EHHADH EIF2B5 EIF4A2 EIF4G1 EIF5A2 ETV5 FAM131A FAM43A FBXO45 FGF12 FNDC3B FYTTD1 GHSR GMNC GNB4 GOLIM4 GP5 GPR149 GPR160 HES1 HRG HTR3C HTR3D HTR3E IGF2BP2 IL1RAP KCNMB2 KCNMB3 KLHL24 KLHL6 KNG1 LAMP3 LIPH LMLN LRP1 LRRC15 LRRC31 LRRC34 LRRIQ4 LSG1 MAGEF1 MAP3K13 MAP6D1 MASP1 MB21D2 MCCC1 MCF2L2 MECOM MELTF MRPL47 MUC20 MYNN NAALADL2 NCEH1 NDUFB5 NFE2L2 NLGN1 NR3C2 NRROS OPA1 OR5AU1 OSTN P3H2 PAK2 PARD6G PARL PCYT1A PEX5L PHC3 PIGX PIGZ PLAAT1 PLD1 POLR2H PPP1R2 PSMD2 PYDC2 RFC4 RNASE3 RNF168 RPL22L1 RPL39L RTP1 RTP2 RTP4 RUBCN SAMD7 SEC62 SENP2 SENP5 SERPINI2 SIAH2 SKIL SLC2A2 SLC7A14 SMCO1 SPATA16 SST ST6GAL1 TBCCD1 TBL1XR1 TFRC THPO TM4SF19 TMEM207 TMEM212 TMEM41A TMEM44 TNFSF10 TNIK TNK2 TP63 UBXN7 USP13 UTS2B VEPH1 VPS8 VWA5B2 WDR49 WDR53 XXYLT1 YEATS2 ZBBX ZDHHC19 ZMAT3 ZNF639

Column: Table1.XLSX-CAF_resolution_0_05_markers_top-gene
Caption: Click here for additional data file
Genes (86): ACP5 ACTA2 APOE ATP5F1E BIRC5 CAVIN3 CCDC80 CCL3 CCL4 CCNB1 CD52 CDK1 CEBPB CENPF CFD COL1A1 COL3A1 CPE CSTB CXCL1 CXCL14 CXCL5 CXCL8 EEF1G EFEMP1 FCER1G FGF7 FKBP5 FTH1 GNLY GSN GZMB H2AZ1 HBA2 HBB HLA-DRA HMGB1 HMGB2 HMGN2 IER3 IGFBP3 IGFBP6 IL24 IL6 LAPTM5 LHFPL6 LUM LYZ MAD2L1 MFAP5 MMP1 MMP11 MMP3 NUSAP1 PCLAF PI16 PLA2G2A PLAC9 PRG4 PTTG1 RACK1 RARRES1 RGS1 RPS17 RRM2 S100A8 S100A9 SELENOM SELENOP SFRP4 SLPI SMC4 SOD3 SPP1 SRGN STMN1 TCIM THBS4 TK1 TM4SF1 TNXB TUBA1B TWIST2 TYMS TYROBP UBE2C
